Paper: PMC12081640 (part 1 of 2)
Gene lists read by software from the paper's tables and supplementary files (Rummagene). Names were converted to human gene symbols, whatever the organism studied; row order is not kept.

Column: 41467_2025_59680_MOESM3_ESM.xlsx-Supplementary_Data_1A-Unnamed_1; 41467_2025_59680_MOESM3_ESM.xlsx-Supplementary_Data_1C-Unnamed_1
Genes (2172): AAAS, AACS, AAGAB, AAK1, ABCA3, ABCB6, ABCB7, ABCB9, ABCD2, ABCD3, ABCE1, ABCF1, ABCF2, ABCG2, ABHD6, ABI1, ABI2, ABR, ACAA1, ACACA, ACAD8, ACAD9, ACADL, ACADM, ACADS, ACAT1, ACBD3, ACBD5, ACBD6, ACLY, ACOD1, ACOT1, ACOT2, ACOT4, ACOT7, ACOT9, ACOX1, ACSF2, ACSF3, ACSL1, ACSL3, ACSL4, ACSL5, ACSL6, ACTB, ACTC1, ACTG1, ACTN1, ACTN2, ACTN4, ACY1, ACYP1, ACYP2, ADAP2, ADAR, ADCK1, ADCY1, ADCY3, ADCY5, ADCY9, ADD1, ADD2, ADH5, ADK, ADNP, ADPGK, ADPRH, ADRM1, AFAP1, AFG1L, AGAP1, AGAP2, AGAP3, AGFG1, AGFG2, AGK, AGO2, AGPS, AGRN, AHCY, AHSA1, AIDA, AIFM1, AIMP1, AIMP2, AIP, AJAP1, AKAP1, AKAP5, AKT1, AKT2, AKT3, AKTIP, ALCAM, ALDH18A1, ALDH2, ALDH5A1, ALDOA, ALDOC, ALG1, ALG2, ALG5, ALYREF, AMER2, AMFR, AMPD2, AMPH, AMZ2, ANAPC5, ANK2, ANK3, ANKH, ANO10, ANXA5, ANXA6, ANXA7, AP1B1, AP1G1, AP1M1, AP1S1, AP2A1, AP2A2, AP2B1, AP2M1, AP2S1, AP3B1, AP3B2, AP3D1, AP3M1, AP3M2, AP3S1, APBA1, APBA2, APBB1, APC, APEH, APEX1, API5, APLP1, APLP2, APMAP, APOA1, APOBEC3H, APOE, APOO, AQR, ARAF, ARCN1, ARF1, ARF4, ARF5, ARF6, ARFGEF1, ARFGEF2, ARL1, ARL15, ARL2, ARL3, ARL6, ARL6IP5, ARL8A, ARL8B, ARMC1, ARMC6, ARMC8, ARPC2, ARPC3, ARPC4, ARPC5, ARRB1, ARRB2, ARSB, ASAH1, ASAP1, ASAP2, ASIC1, ASNS, ASPH, ASPM, ASTN1, ATAD1, ATCAY, ATG2B, ATG3, ATG4B, ATG5, ATG7, ATG9A, ATOX1, ATP4A, ATP5F1E, ATP5ME, ATP5MG, ATP5PD, ATP5PF, ATP5PO, ATP6AP2, ATP6V0A1, ATP6V0C, ATP6V1D, ATP6V1F, ATP9A, ATRN, ATRX, ATXN10, ATXN2, AVL9, B3GALT4, BACE1, BAG1, BAG2, BAG5, BAG6, BANF1, BASP1, BAX, BAZ1B, BBS2, BCAP29, BCAP31, BCAR1, BCAS2, BCAT1, BCAT2, BCCIP, BCR, BDH1, BHMT, BICD1, BIN1, BIRC6, BLMH, BLOC1S1, BLVRB, BMP7, BMPR2, BNIP1, BOK, BOLA1, BOLA2, BPHL, BPNT1, BPNT2, BRAF, BRCC3, BRK1, BROX, BRSK1, BRSK2, BSN, BTAF1, BTF3, BUB3, BUD31, BZW1, BZW2, C12orf57, C1QBP, CAB39, CADM1, CADM2, CADM3, CADM4, CALB1, CALM1, CALR, CALU, CALY, CAMKV, CAMLG, CAND1, CAP1, CAP2, CAPZB, CARM1, CASP3, CBARP, CBL, CBR1, CBR4, CBX1, CBX3, CBX5, CCAR1, CCAR2, CCDC51, CCDC6, CCDC88A, CCN6, CCNY, CCT6A, CCZ1, CD276, CD46, CD47, CD63, CD81, CDC16, CDC23, CDC37, CDC42, CDC42BPA, CDC42BPB, CDC5L, CDC73, CDH11, CDIPT, CDK16, CDK17, CDK5, CDK6, CDKL5, CDS2, CELF1, CELF2, CELF3, CELF4, CENPV, CERS1, CERS6, CHCHD4, CHD4, CHERP, CHID1, CHKB, CHMP5, CHMP6, CHMP7, CHP1, CHST2, CHTOP, CIAO1, CIRBP, CISD1, CISD2, CKAP4, CKAP5, CKLF, CLCN3, CLCN4, CLCN6, CLIC1, CLIC4, CLINT1, CLIP1, CLIP2, CLIP3, CLMP, CLPB, CLPP, CLPX, CLSTN1, CLSTN2, CLSTN3, CLVS1, CLVS2, CLYBL, CMC1, CMIP, CMPK2, CNBP, CNDP2, CNIH3, CNN3, CNNM2, CNNM4, CNOT1, CNOT7, CNOT9, CNPY2, CNR1, CNTFR, CNTN1, CNTN2, CNTN3, CNTN4, CNTN6, COA3, COA7, COASY, COG5, COG7, COIL, COMT, COPA, COPB1, COPB2, COPE, COPG1, COPG2, COPS4, COPS5, COPS6, COPS7A, COPS7B, COPS8, COPZ1, COQ3, COQ6, COQ7, COQ9, CORO7, COTL1, COX15, COX5A, COX5B, COX6C, COX7C, CPEB2, CPEB4, CPLX1, CPLX2, CPLX3, CPNE1, CPNE2, CPNE4, CPNE5, CPNE8, CPSF2, CPSF3, CPSF6, CPSF7, CPT1A, CPT1C, CPT2, CRACD, CREG1, CRIP2, CRK, CRKL, CRYM, CSDC2, CSDE1, CSE1L, CSK, CSMD1, CSN2, CSN3, CSNK2B, CSPG5, CSTF1, CSTF2, CTBP1, CTBP2, CTIF, CTSA, CUL1, CUL2, CUL3, CUL4A, CUL5, CWC22, CYB5A, CYB5B, CYBC1, CYCS, CYLD, CYRIA, CYRIB, CZIB, DAAM1, DAB1, DAD1, DAG1, DAPK1, DBNL, DCAF7, DCAKD, DCC, DCLK1, DCLK2, DCTN1, DCTN2, DCTN3, DCTN4, DCTN5, DCTN6, DCUN1D1, DCX, DDAH1, DDAH2, DDB1, DDHD1, DDOST, DDX1, DDX17, DDX21, DDX3X, DDX3Y, DDX46, DDX5, DDX50, DDX6, DECR1, DENR, DERL1, DERL2, DGKE, DGKH, DGKI, DGKZ, DGUOK, DHCR7, DHRS1, DHRS4, DHX15, DHX29, DHX30, DHX32, DHX36, DHX57, DHX9, DIP2A, DIP2B, DIS3, DISP2, DKC1, DLD, DLG1, DLG2, DLG3, DLG4, DMAC2, DMD, DMWD, DMXL2, DNAJC19, DNER, DNM1L, DNM2, DNMT1, DNPEP, DOC2A, DOCK3, DOCK4, DOCK7, DOCK9, DOP1A, DPCD, DPH5, DPM1, DPM3, DPP10, DPP3, DPP6, DPP8, DPP9, DPY30, DRG1, DRG2, DTD1, DTNA, DTX3, DUS3L, DVL3, DYM, EBP, ECH1, ECI1, ECI2, ECPAS, ECSIT, EDC3, EDC4, EDIL3, EEA1, EEF1A1, EEF1B2, EEF1D, EEF1G, EEF2, EEFSEC, EEPD1, EFHD2, EFL1, EFNB1, EFNB2, EFNB3, EFR3B, EHBP1, EHD1, EHD3, EI24, EIF1, EIF3A, EIF3B, EIF3C, EIF3D, EIF3E, EIF3F, EIF3G, EIF3H, EIF3I, EIF3K, EIF3L, EIF3M, EIPR1, ELAVL1, ELMO2, ELOB, ELOC, ELP1, ELP2, ELP3, ELP4, EMC1, EMC10, EMC2, EMC3, EMC4, EMC6, EMC7, EMC8, EMD, ENAH, ENC1, ENPP5, EPB41, EPHA3, EPHA4, EPHA5, EPHB2, EPHB3, EPHB6, EPN1, EPN2, ERC2, ERG28, ERH, ERI3, ERMP1, ERO1A, ERP29, ERP44, ESYT2, ETFA, ETFB, ETHE1, EVL, EWSR1, EXOC1, EXOC2, EXOC3, EXOC4, EXOC5, EXOC6, EXOC7, EXOC8, EXOG, EXTL2, FAAH, FABP5, FABP7, FADS1, FADS2, FAF1, FAF2, FAM3C, FARP1, FAS, FAT3, FAT4, FAXC, FBH1, FBLL1, FBLN5, FBXO21, FBXO3, FBXO41, FDPS, FDX1, FEN1, FEZ1, FGF12, FHL1, FIBP, FIS1, FKBP2, FKBP3, FKBP4, FKBP8, FLII, FLNA, FLOT1, FLOT2, FMNL1, FMNL2, FMR1, FNTA, FNTB, FRY, FSCN1, FSD1, FSD1L, FUBP1, FUS, FUT8, FXN, FXR1, FXR2, FXYD6, FYN, FYTTD1, G3BP1, G3BP2, G6PD, GAA, GAK, GALK1, GAMT, GANAB, GAR1, GAS7, GATM, GCAT, GCDH, GCN1, GCSH, GDAP1, GDE1, GDF10, GDPD1, GDPD5, GET1, GET3, GET4, GFAP, GFM1, GFPT1, GFRA2, GGA1, GGA3, GGH, GGT7, GHITM, GIPC1, GIT1, GIT2, GLDC, GLIPR2, GLMN, GLOD4, GLRX3, GLRX5, GLYR1, GMDS, GMFB, GMPPA, GMPPB, GMPR2, GNA11, GNA13, GNAI1, GNAI2, GNAI3, GNAL, GNAO1, GNAQ, GNAS, GNAZ, GNB5, GNL1, GNPAT, GNS, GOLM2, GOPC, GOSR2, GPAA1, GPAM, GPAT4, GPC1, GPC2, GPC4, GPD1L, GPD2, GPHN, GPM6A, GPM6B, GPRASP1, GPSM1, GPX1, GPX4, GPX7, GRB2, GREM1, GRHPR, GRIA1, GRIA2, GRIA3, GRIA4, GRID1, GRIK2, GRIK4, GRIK5, GRIN1, GRIP1, GRK6, GRM2, GRM3, GRM5, GRM7, GRN, GRSF1, GSDME, GSK3A, GSK3B, GSPT2, GSTK1, GSTM1, GSTM3, GSTM5, GSTO1, GSTP1, GSTZ1, GSX1, GTF2I, H1-0, H2AC25, H2AZ2, HACD3, HACL2, HADHA, HADHB, HAGH, HARS1, HAX1, HBE1, HBS1L, HCCS, HCFC1, HCN1, HCN2, HDAC2, HDAC4, HDAC5, HDAC6, HDDC2, HDGF, HDHD2, HEBP1, HECW1, HECW2, HERC2, HEXA, HGS, HIBCH, HID1, HINT1, HINT2, HINT3, HIP1, HIP1R, HK1, HM13, HMGB1, HMGB2, HMGB3, HMGCL, HMOX1, HMOX2, HNRNPC, HNRNPD, HNRNPF, HNRNPK, HNRNPL, HNRNPM, HNRNPU, HOOK3, HPCA, HPRT1, HSBP1, HSD17B10, HSDL1, HSDL2, HSPA9, HSPB8, HTRA1, HTT, HUWE1, HYOU1, IAH1, ICA1, ICAM1, ICAM5, IDE, IDH3A, IDI1, IDS, IGBP1, IGF1R, IGF2R, IGSF3, IGSF8, IL21R, IL3RA, ILF2, ILF3, ILK, ILKAP, IMPA1, IP6K1, IPO11, IPO4, IPO5, IPO7, IPO9, IQCB1, IRGQ, ISCA1, ISCA2, ISCU, ISLR2, ISOC1, IST1, ISYNA1, ITGAM, ITIH2, ITM2B, ITM2C, ITPA, ITPK1, ITPR1, ITPR2, ITSN1, IVD, JAGN1, JPH4, KALRN, KCMF1, KCNA1, KCNA4, KCND2, KCNJ6, KCNK1, KCNQ4, KCTD3, KDM1A, KDSR, KHSRP, KIAA1217, KIF1A, KIF1B, KIF2A, KIF3A, KIF3B, KIF5A, KIF5B, KIF5C, KIFAP3, KIFBP, KIT, KLC1, KLC2, KLC4, KPNB1, KRT8, KTN1, L1CAM, LACTB, LAMP1, LAMP2, LARP1, LARP6, LASP1, LAT2, LDAH, LDB1, LDHA, LDHB, LDLR, LECT2, LEMD2, LEMD3, LETM1, LGI1, LGI2, LHPP, LIN7A, LIN7B, LIN7C, LMAN1, LMAN2, LMBRD1, LMNA, LMNB1, LMNB2, LMTK3, LONP2, LRFN1, LRFN3, LRFN5, LRP1, LRRC7, LSAMP, LSM1, LSM2, LSM3, LSM4, LSM7, LSS, LXN, LY6H, LYNX1, LYRM4, LYRM7, LYRM9, LZIC, MACF1, MADD, MAGI2, MAIP1, MAL2, MANF, MAP1A, MAP1B, MAP1S, MAP2, MAP4, MAP6, MAP9, MAPK1, MAPK8IP1, MAPK8IP3, MAPT, MARK1, MARK2, MARK3, MARK4, MAST1, MAT2B, MATR3, MBD3, MBOAT7, MCAT, MCCC1, MCCC2, MCEE, MCF2L, MCM2, MCM4, MCM5, MCM6, MCM7, MCTS1, MCU, MDGA2, MEAK7, MECP2, MECR, MEF2A, MEGF9, MEMO1, MESD, MEST, MET, MEX3B, MFAP3, MFF, MFGE8, MFN1, MFN2, MFSD6, MGAT2, MGRN1, MGST1, MGST3, MIA2, MICOS13, MICU1, MICU2, MICU3, MIF, MINK1, MIPEP, MIX23, MKRN2, MLEC, MLF2, MLST8, MMAA, MMGT1, MMS19, MOB2, MOB4, MOCS3, MOGS, MON2, MPC1, MPC2, MPI, MPP2, MPP3, MPRIP, MPV17, MRPL58, MRTFB, MSH2, MSH6, MSI2, MSMO1, MSRA, MSTO1, MT-ATP6, MT-ATP8, MT-CO1, MT-CO2, MT-CO3, MT-CYB, MTA1, MTA2, MTAP, MTARC2, MTCH1, MTCH2, MTCL2, MTCL3, MTDH, MTFP1, MTG1, MTMR2, MTMR7, MTMR9, MTO1, MTOR, MTPAP, MTPN, MTREX, MTSS2, MTURN, MTUS2, MTX1, MTX2, MYCBP, MYDGF, MYEF2, MYG1, MYH10, MYH9, MYL6, MYL6B, MYO16, MYO1B, MYO5A, MYO6, NAA11, NAA15, NAA25, NAA30, NAA35, NAA50, NACAD, NAGK, NASP, NAT10, NAV1, NAV3, NBEA, NCALD, NCAM1, NCAM2, NCAN, NCBP1, NCBP2, NCDN, NCEH1, NCK2, NCKAP1, NCLN, NCOA5, NCS1, NDEL1, NDRG1, NDRG2, NDRG3, NDRG4, NDUFAF1, NEDD4, NEDD8, NEFL, NEFM, NEGR1, NELFB, NELL2, NENF, NEO1, NETO2, NF1, NFASC, NFIB, NFIX, NFS1, NFU1, NGEF, NIP7, NIPA1, NIPBL, NISCH, NIT1, NIT2, NLGN1, NLGN2, NLGN3, NME1, NME2, NMT2, NOA1, NOCT, NOLC1, NOMO1, NONO, NOP10, NOP2, NOP56, NOP58, NOS1, NOS1AP, NOVA2, NPC1, NPDC1, NPLOC4, NPM1, NPTN, NPTX1, NPTXR, NRBP1, NRBP2, NRCAM, NRDC, NSDHL, NSF, NSG1, NSG2, NSUN2, NT5C, NTM, NTMT1, NTNG2, NTRK2, NTRK3, NUCB1, NUCB2, NUDC, NUDT16L1, NUDT21, NUDT3, NUDT4, NUDT5, NUDT9, NUMA1, NUMBL, NUP35, NUP43, NUP54, NUP58, NUP62, NUP85, NUP88, NUP93, NUP98, NUTF2, NWD2, NXF1, OAT, ODR4, OGA, OGFR, OGT, OLA1, OLFM1, OLFM2, OMG, OPA1, OPA3, OS9, OSBP, OSTC, OSTF1, OTUB1, OXA1L, OXR1, OXSM, OXSR1, P4HB, PA2G4, PABPC1, PABPN1, PACC1, PACS1, PACS2, PAFAH1B1, PAIP1, PAK1, PAK2, PAK3, PAK5, PALM, PALM2AKAP2, PALS2, PAM16, PANX1, PAOX, PAQR4, PAQR9, PARK7, PARP1, PBDC1, PBRM1, PBX1, PCBP1, PCBP2, PCBP3, PCBP4, PCCA, PCCB, PCDH8, PCLO, PCNA, PCSK2, PDCD11, PDCD5, PDCD6, PDCL3, PDE12, PDE1A, PDE1B, PDE2A, PDE4D, PDE6D, PDIA3, PDIA4, PDIA6, PDK1, PDK2, PDK3, PDP1, PDPK1, PDPR, PDS5B, PDXK, PDZD8, PEA15, PEBP1, PEF1, PELO, PELP1, PEPD, PEX14, PEX16, PEX26, PEX3, PEX5, PEX5L, PFDN1, PFDN2, PFDN5, PFDN6, PGAM1, PGAM5, PGAP1, PGAP4, PGBD5, PGK1, PGM1, PGM3, PGP, PHB1, PHB2, PHF14, PHF24, PHF5A, PHF6, PHGDH, PHPT1, PI4KA, PI4KB, PICK1, PIGK, PIGS, PIGT, PIGU, PIN1, PIN4, PISD, PKN1, PKP4, PLCB1, PLCD1, PLCG1, PLCL1, PLCL2, PLD3, PLEC, PLP2, PLPP3, PLPP6, PLRG1, PMM1, PMM2, PMPCB, PMVK, PNKD, PNPT1, POFUT4, POGZ, POLDIP3, POLR2A, POLR2B, POLR2I, PON1, PPIA, PPIB, PPID, PPIF, PPIH, PPIL1, PPM1A, PPM1B, PPM1E, PPM1F, PPM1H, PPM1L, PPME1, PPP1CA, PPP1CB, PPP1R12A, PPP1R3A, PPP2R1A, PPP4C, PPP4R1, PPP5C, PPP6R1, PPP6R3, PPT1, PRAF2, PRDX1, PRDX2, PRDX3, PRDX4, PRDX5, PRDX6, PREB, PREP, PREX1, PRG4, PRKAG2, PRKRA, PRMT1, PRPF19, PRPF3, PRPF31, PRPS1, PRPS2, PRRC1, PRRT1, PRRT2, PRRT3, PSD, PSD2, PSD3, PSIP1, PSMD1, PSMD2, PSMD3, PSMD4, PSMD5, PSMD6, PSMD7, PSMD8, PSMD9, PSME1, PSME2, PSME3, PSME4, PSMG1, PSMG2, PSMG3, PSMG4, PSPC1, PTBP1, PTBP2, PTCD2, PTCD3, PTEN, PTGES2, PTGFRN, PTH2, PTK2, PTK2B, PTK7, PTPA, PTPN2, PTPRA, PTPRD, PTPRE, PTPRF, PTPRG, PTPRJ, PTPRK, PTPRO, PTPRS, PUF60, PUM1, PUM2, PURA, PURB, PURG, PWP1, PYCR2, PYGB, QDPR, RAB10, RAB12, RAB14, RAB15, RAB18, RAB1A, RAB1B, RAB21, RAB23, RAB24, RAB2A, RAB2B, RAB30, RAB31, RAB35, RAB3A, RAB3B, RAB3C, RAB3D, RAB4A, RAB4B, RAB5A, RAB5B, RAB5C, RAB6A, RAB6B, RAB7A, RAB8A, RAB8B, RAB9A, RAB9B, RABL6, RAC1, RAC3, RACK1, RAD21, RAE1, RAF1, RALA, RALB, RALY, RALYL, RAN, RAP1A, RAP1B, RAP1GDS1, RAP2A, RAP2B, RBBP4, RBBP7, RBBP9, RBM10, RBM12, RBM14, RBM15, RBM17, RBM25, RBM3, RBM39, RBM42, RBM4B, RBM8A, RBMX, RBP2, RBX1, RCAN1, RCC1, RCC2, RCN1, RCN2, RDH11, RDH13, RDH14, REEP1, REEP2, REEP5, RELCH, RER1, REV1, RFX3, RGMA, RGS11, RGS6, RGS7, RGS7BP, RHEB, RHOA, RHOB, RHOF, RHOT1, RHOT2, RIC8A, RIMS1, RINT1, RIOX1, RMC1, RMDN3, RMND1, RNF14, RNPS1, RO60, ROBO1, ROBO2, ROCK2, ROGDI, ROMO1, RPF2, RPL14, RPN1, RPN2, RPS4X, RPTOR, RRAGA, RRAGC, RRAS2, RRBP1, RRM1, RRP12, RSU1, RTCA, RTCB, RTL5, RTN1, RTN2, RTN3, RTN4, RTRAF, RUFY2, RUFY3, RUSC1, RWDD1, RYR2, RYR3, SACM1L, SACS, SAE1, SAFB, SAFB2, SAMM50, SAP18, SAR1A, SAR1B, SARM1, SARNP, SART3, SATB2, SBDS, SBF1, SCAF4, SCAI, SCAP, SCFD1, SCFD2, SCG2, SCG3, SCN1B, SCN2A, SCN2B, SCN3B, SCO2, SCP2, SCPEP1, SCRIB, SCRN1, SCYL1, SCYL2, SDC3, SDF2, SDHA, SDHB, SEC13, SEC62, SEC63, SELENOF, SELENOI, SELENOO, SELENOT, SEPTIN3, SEPTIN5, SEPTIN6, SEPTIN7, SEPTIN8, SEPTIN9, SET, SEZ6, SF3A1, SF3A2, SF3A3, SF3B1, SF3B3, SF3B5, SF3B6, SFPQ, SFXN1, SFXN3, SFXN5, SGIP1, SGPL1, SGSM1, SGTA, SGTB, SHC3, SHOC2, SIDT2, SIRPA, SKIC8, SKP1, SLC12A7, SLC1A4, SLC24A3, SLC25A10, SLC25A16, SLC25A6, SLC30A1, SLC30A3, SLC30A5, SLC30A9, SLC31A1, SLC32A1, SLC33A1, SLC44A1, SLC44A2, SLIRP, SLK, SLMAP, SLTM, SMAD1, SMAD4, SMAP1, SMAP2, SMARCB1, SMC3, SMCR8, SMDT1, SMIM8, SMPD1, SMU1, SMYD3, SMYD5, SNAP91, SND1, SNF8, SNN, SNPH, SNRPD1, SNRPD2, SNRPD3, SNW1, SNX1, SNX12, SNX16, SNX2, SNX27, SNX3, SNX30, SNX4, SNX6, SNX7, SON, SORBS3, SOS1, SPAG1, SPAST, SPCS1, SPCS2, SPCS3, SPECC1L, SPG21, SPHK2, SPNS1, SPOCK3, SPRY4, SPTBN1, SRC, SRP14, SRP19, SRP54, SRP68, SRPK1, SRPK2, SRPRA, SRPRB, SRR, SRRM1, SRRM2, SRRT, SRSF1, SRSF2, SRSF3, SRSF4, SRSF5, SRSF6, SRSF7, SS18L1, SSBP1, SSBP2, SSH2, SSRP1, SSU72, STAM, STAM2, STAU2, STIM1, STIP1, STK25, STK26, STK38, STK39, STK4, STMN1, STMN2, STMN3, STMN4, STN1, STRAP, STRBP, STRN, STRN3, STRN4, STT3A, STT3B, STUB1, STUM, STX12, STX16, STX18, STX1A, STX1B, STX5, STX6, STX7, STX8, SUGP2, SULT4A1, SUMO1, SUMO2, SUN2, SUPT5H, SUPT6H, SUPV3L1, SURF4, SURF6, SV2A, SV2B, SVOP, SYBU, SYK, SYMPK, SYN1, SYN2, SYN3, SYNC, SYNE2, SYNJ1, SYNPO, SYNRG, SYT1, SYT11, SYT2, SYT3, SYT5, SYT6, SYT7, SYVN1, TAB1, TACC1, TACC2, TACO1, TAMM41, TANC2, TAOK1, TAOK2, TAPT1, TBCA, TBCB, TBCC, TBCD, TBCE, TBCK, TBL2, TBPL1, TCAF1, TCEA1, TDG, TDRKH, TECR, TEN1, TENM2, TENM3, TENM4, TERF2, TES, TEX10, TFAM, TFRC, THEM4, THEM6, THOC1, THOC2, THOC5, THOP1, THRB, THTPA, THY1, THYN1, TIA1, TIAL1, TIAM1, TIGAR, TIMM10, TIMM13, TIMM22, TIMM23, TIMM29, TIMM44, TIMM50, TIMM9, TIPRL, TKFC, TKT, TLN2, TM2D2, TMA7, TMCC1, TMCC2, TMCO1, TMED1, TMED2, TMED3, TMED4, TMED9, TMEM120A, TMEM259, TMEM35A, TMEM9, TMOD2, TMX1, TMX2, TMX3, TMX4, TNIK, TNPO1, TNPO2, TNPO3, TOM1, TOMM20, TOMM22, TOMM34, TOMM40, TOMM6, TOMM7, TOP1, TOP2A, TOP2B, TOR2A, TPBG, TPD52, TPD52L2, TPGS2, TPM1, TPM3, TPM4, TPP1, TPP2, TPPP, TPPP3, TPR, TPRG1L, TPRKB, TPT1, TRA2A, TRA2B, TRAP1, TRAPPC14, TRIM2, TRIM28, TRIM3, TRIM9, TRIO, TRIP12, TRMU, TRNT1, TRPV2, TRRAP, TSC1, TSC2, TSFM, TSN, TSNAX, TSR2, TTBK1, TTC1, TTC19, TTC3, TTC5, TTC7B, TTC9, TTC9C, TTL, TTYH1, TTYH3, TUB, TUFM, TUSC3, TWF1, TWF2, TXNL1, TXNRD1, TXNRD2, TXNRD3, TYRP1, U2AF1, U2AF2, U2SURP, UAP1, UBA1, UBA3, UBA5, UBA6, UBE2H, UBE2I, UBE2K, UBE2M, UBE2N, UBE2O, UBE2Z, UBE3A, UBE3C, UBE4A, UBE4B, UBFD1, UBL4A, UBL7, UBQLN2, UBR1, UBR2, UBR3, UBR4, UBTD2, UBTF, UBXN1, UBXN4, UBXN6, UCHL1, UCHL3, UCHL5, UFC1, UFD1, UFM1, UFSP2, UGDH, UMPS, UNC5C, UPF1, UPF2, UQCC1, UQCC2, UQCR10, UQCR11, UQCRB, UQCRC1, UQCRC2, UQCRH, UQCRQ, USO1, USP18, USP9X, UXS1, VAC14, VAMP2, VAMP4, VAMP7, VAPA, VAPB, VASH1, VASP, VAT1, VAT1L, VBP1, VDAC1, VDAC2, VDAC3, VGF, VIPAS39, VLDLR, VMP1, VPS11, VPS16, VPS18, VPS25, VPS28, VPS29, VPS35, VPS36, VPS39, VPS41, VPS45, VPS4A, VPS4B, VPS50, VPS51, VPS52, VPS53, VPS8, VRK1, VTA1, VTI1A, VTI1B, VWA8, WASF1, WASF3, WASL, WBP11, WBP2, WDFY1, WDFY3, WDR1, WDR11, WDR13, WDR18, WDR20, WDR26, WDR33, WDR37, WDR43, WDR44, WDR47, WDR48, WDR5, WDR6, WDR7, WDR77, WDR82, WDR91, WFS1, WIPF3, WIPI2, WNK2, WWC1, XKR4, XPO1, XPO5, XPO7, XPOT, XPR1, XRN2, YIF1B, YIPF3, YIPF5, YKT6, YLPM1, ZDBF2, ZER1, ZFPL1, ZFR, ZMPSTE24, ZNRD2, ZNRF2, ZPR1, ZW10, ZWINT, ZZEF1
